Paper: PMC13587231
Source: Rummagene, which extracts columns of genes from supplementary tables. Genes are given as human symbols even where the study used another organism, and not in the table's order.

Column: v1.xml-Table_1-Target_s
Genes (21): BRD4 CAV1 CTLA4 DNMT1 EBF1 EIF4E ETS1 FOXO1 IL12RB2 KAT2B KLF13 KLF5 MMP3 NFAT5 PDCD4 PTEN SELL SOX6 TP63 TRAF6 XIAP
